Source: Rummagene, which extracts columns of genes from supplementary tables. Genes are given as human symbols even where the study used another organism, and not in the table's order.

Genes (12): PTPRC, CD163, CD36, CD4, FCGR1A, CD27, CCR7, CD2, CD5, CD7, CD33, CD14
Column: elife-46045-supp1.xlsx-Table_S1-Supplementary_file_1_Fluorochrome-conjugated_antibodies_used_in_the_study
Caption: containing fixable viability dye eFluor506 (eBiosciences) and various combinations of the antibodies listed in **Supplementary file 1**  Fluorochrome-conjugated antibodies used in the study

Genes (22): MS4A6A, S100A8, FCER1A, MPEG1, CYBB, VCAN, FPR1, MNDA, S100A9, JCHAIN, CD14, LYN, SERPINA1, CST3, IFI30, TYROBP, CXCL8, FCER1G, CPVL, CD36, LYZ, FCN1
Column: elife-46045-fig1-data1.xlsx-Sheet1-Figure_1_-_source_data_1_Non-parametric_Spearman_matrix_correlation_between_the_22-var_genes_in_memory_CD4_T_cells_from_healthy_subjects
Caption: of 22 genes that were highly co-expressed with each other (22-var set, Figure 1A, **Figure 1—source data 1**)  Non-parametric spearman correlation between the 22-var genes in memory CD4+ T cells from human subjects.Memory CD4+ T cells were sorted from 30 LTBI subjects and 29 TB uninfected control subjects (gating strategy Figure 1—figure supplement 1A) and their transcriptomic profile defined by RNA sequencing. The 22-var genes were identified as presented in Figure 1A

Paper: PMC6592685
